Source: Rummagene, which extracts columns of genes from supplementary tables. Genes are given as human symbols even where the study used another organism, and not in the table's order.

Genes (7): IVD, SERPINB7, SLC12A3, TTC29, HNF1A, ARHGAP26, FLG
Column: MGG3-10-e2078-s002.xlsx-Sheet1-Unnamed_9
Caption: there were no any other pathogenic genes related to fertilization and embryonic development (Table **S1**)  Table S1  Click here for additional data file

Genes (8): HFE, FLG, TTC29, SERPINB7, ARHGAP26, SLC12A3, HNF1A, IVD
Column: MGG3-10-e2078-s002.xlsx-Sheet1-Unnamed_12; MGG3-10-e2078-s002.xlsx-Sheet1-Unnamed_17
Caption: there were no any other pathogenic genes related to fertilization and embryonic development (Table **S1**)  Table S1  Click here for additional data file

Paper: PMC9747556
